Source: Rummagene, which extracts columns of genes from supplementary tables. Genes are given as human symbols even where the study used another organism, and not in the table's order.

Genes (8): AREG, E2F1, GAPDH, HOXB9, PAX5, SP1, TP53, VEGFA
Column: pone.0105285.s001.docx-0-Primer_sequence
Caption: control. The comparative threshold (ΔCt) method was used. The primer sequences are provided in **Table S1**  Primers used for semi quantitative RT-PCR. (DOCX)  Click here for additional data file

Paper: PMC4138122
